Gene lists read by software from the paper's tables and supplementary files (Rummagene). Names were converted to human gene symbols, whatever the organism studied; row order is not kept.

Genes (14): AGPS AMACR ATAD1 BCKDHA CHCHD3 DCAF5 FSIP2 FUNDC2 GK MCCC1 NDUFV3 PANK2 PPA2 SPATA18
Column: mmc2.xlsx-Details-Unnamed_3; mmc2.xlsx-Summary-Unnamed_5
Caption: We found that NRP1 downregulation affected serine phosphorylation of several mitochondrial enzymes (Figure S2I, **Table S1**)  Table S1. PTMscan phosphoSerine Dataset of HDMECs si-NRP1 or si-Control, Related to Figures 3 and S2

Genes (11): AGPS AMACR ATAD1 CHCHD3 DCAF5 FSIP2 FUNDC2 MCCC1 PANK2 PPA2 SPATA18
Column: mmc2.xlsx-Details-Unnamed_4; mmc2.xlsx-Summary-Unnamed_6

Paper: PMC6327076
